Gene lists read by software from the paper's tables and supplementary files (Rummagene). Names were converted to human gene symbols, whatever the organism studied; row order is not kept.

Genes (664): ADAMDEC1, ADORA3, CDH8, CHST15, VAV3, FCHSD1, ARHGEF9, OSM, CREG1, SMYD2, PTGS1, GLG1, PLEK, CKB, IDH1, PAG1, SLC6A6, LY86, IKZF2, ERICH5, TLL1, TRIM67, TNFRSF1B, MAN1C1, PLAUR, TASL, HLA-DRA, SALL2, CCR1, RAB40B, LILRB2, FAM20A, H3-5, ERO1A, SAT1, SLCO2B1, DOCK2, RNF125, GDF10, ACSL5, STON1, UNC5A, SUSD2, TMEM106A, ARHGDIG, IL18BP, RADX, FBLN2, THNSL1, MAP3K8, IL12RB1, CRISPLD2, PLXND1, VAMP8, ENPP3, LINGO2, TLR7, TUFT1, ACP4, SRGN, ACVRL1, FOLR2, RAMP1, MTCL1, CD163, SEZ6L2, CD53, VEGFC, SPTLC3, ZBTB18, RASSF5, GARNL3, GPR84, PABPC3, LYZ, CDCP1, RAP1GAP, CHRM2, PLAU, SMTN, C1QC, TSPAN8, RNF141, GSAP, IGSF6, GPR65, KCNJ8, ATP8B4, LAPTM5, SCN7A, SGMS2, PTPN18, ABRAXAS1, CD4, LILRB4, CD274, CD68, FAXDC2, DUSP10, PTPRE, DHRS9, RAB35, MYB, TYRO3, CFDP1, PYGL, SLC16A11, RPL13, CCDC102A, FCGR3A, CLDN16, PLEKHA4, CLEC4E, RGS4, LRRC4C, B3GNT7, GPR160, RPL3, SLC15A3, STK17B, THEMIS2, ADAMTSL4, PIK3R6, MYO1F, NPHP3, HTATIP2, DSC2, ACTA2, LILRB1, FYB1, DCC, PLPP6, PROK2, PILRA, ZC3H12D, ASAH1, C5AR1, LAIR1, NPL, ARL3, ASPH, ITGAM, CXCR4, IKZF1, RGS1, TLDC2, SIAH3, SLC8A2, ADRB1, NLGN3, SCARF1, ASAP1, HLA-DRB1, DOK3, CD33, CD48, TMT1A, APBA1, DPYD, DOCK4, CYTH4, GCNT1, RPL4, ADAM12, SLC39A8, SLC16A6, DBNDD1, LHFPL2, CYP4F22, IRAK3, KCNAB2, LRP8, TBX18, EPHX4, ZNF581, SULF2, TMEM38A, HLA-DMA, RNASE6, MPZL2, DOK2, DOCK11, OLFM1, AIF1, GAS6, NCEH1, SSTR1, CDH10, TLR4, CXCL16, FMN1, ADA2, ITGA4, NTNG1, IRF5, LINGO1, LNPEP, SLC52A1, MYO1G, TNFAIP3, COL15A1, PDGFB, WDFY4, LRRC25, TMEM144, MXD1, SERPINE1, NBPF8, LDLRAD3, SIRPB2, SLC46A3, HMOX1, ALPK2, DOCK5, LIF, LEP, RASA3, TNFSF8, PTPRC, DENND1C, ASIC4, DYRK1B, STAB1, FAT4, PHACTR1, FTL, CCDC90B, CYP2A6, FCGR2C, STK10, TDRD3, LGALS3, FCGR2B, CTSC, ARHGAP30, CELF2, TDO2, MAPT, NRROS, LPP, DRAM1, COL5A3, MGAT4A, RAB32, IL10RA, SWAP70, COL27A1, IL18, MROH1, SAMSN1, RAB3B, PPARG, GRK3, SOD2, PRRT4, AKT3, CXCL1, STX11, INHBA, MYO7A, ASPHD1, NOB1, NPIPB3, KCNB1, ACSM3, LENG9, CA11, MS4A6A, CDC37L1, GYG2, APLP1, RPL13A, FLNC, ECSIT, CYBB, SASH3, MFAP5, FOSL2, BTNL2, SLAMF8, DSCAM, PKD1L1, GPRIN1, HCLS1, PLXNC1, CTSL, PCOLCE2, NOP53, ECM1, DSP, NCF2, LGMN, LCP1, BTBD17, SLC2A9, NOD2, RTN4RL1, ARAP3, HSPA6, TNRC6C, JAKMIP2, NAT14, SLC17A9, ITGA7, ANKRD24, CSF1R, MRC1, CCL3, SLC47A1, FCGR1A, CCL4, CLDN1, IFI30, PLIN2, MBP, CYRIB, CCN1, CTSS, TMEM51, CACNA1G, PIK3R5, CD300E, CD300A, KCNK6, CRHR1, PLB1, SYNDIG1L, CD37, APBB1IP, DUOX1, ADGRL1, MTSS1, GBP5, SLC8A1, DLX3, COL13A1, SNCA, CD84, CPNE8, SCN9A, LACC1, MMP19, NT5E, TLR1, IMPDH2, MFSD2A, NPTXR, TFPI2, NRP2, SAMHD1, TM4SF1, FGL2, STEAP3, SOCS2, C1orf162, RASGRF2, CIITA, ADAP2, DAPP1, HLA-DQA1, NDST4, HLA-DMB, RFLNB, HLA-DQB1, LRRC3, SKAP2, ANPEP, PSD, SYT4, SDCBP, PHKA1, RGS2, DDB2, ADCY4, TACC2, REL, KCNE4, TDRD6, SYK, CHRNA5, MYOM3, SNX10, DNAL4, DCDC2, CPNE4, PTAFR, CCL2, RARRES1, CDKL2, EVI2A, TXNRD3, NBPF3, C1QB, SNX20, KCNJ15, DNAJB5, KIF4B, HSD17B14, CCL20, KYNU, ALOX5AP, HHEX, SNAI2, HIVEP3, HLF, CXCL9, PTGER2, RAB3D, LAMA5, PTGER4, RELT, ARL11, MPP7, TSPEAR, MPP1, ITGAX, C1S, AMER2, HOXB13, GPR183, SGK1, RASSF2, RTL9, FNIP2, BARX2, IRF8, MS4A4A, PROCR, HLA-DRB5, SLC18A3, P4HTM, CARD9, TNFRSF10A, PLA2G7, TFEC, CSF1, IL1B, NRTN, TLR2, DCBLD1, SV2B, TRPV4, EMB, ADAMTS9, EEF2, OLR1, P2RY6, SDS, SAMD13, CHST13, ALOX5, ASIC2, HNRNPA1L2, PIM1, LIPA, COL6A2, CSF2RB, PDCD1LG2, NLRC4, AIM2, SCX, MS4A7, IRS1, AOAH, S100B, C3AR1, IDO1, PTPRO, VSIG4, INA, LYN, KCNJ5, MPEG1, CXCL3, CMTM7, KANK1, RAP2B, PRUNE2, ATCAY, CIRBP, CHGB, PKP4, PKP1, ARSJ, SPI1, FCGR2A, STRIP2, GIMAP2, ICAM1, HSPG2, CXCL8, CD180, BDP1, EGFLAM, ZNF32, FAM204A, MACROH2A2, FCER1G, MYCL, WNT5A, C2, ALDH3B1, SLC7A7, B3GNT2, CXCL2, METRNL, SLC2A6, UNC79, PPARA, PGLYRP2, QSOX1, BHLHE40, EPHA2, MYO1E, PRDM1, GK, SIGLEC7, OGDHL, COXFA4L3, DOCK8, VCAM1, LRRN4CL, OCLN, TNFAIP8, SMAD9, OTULINL, LRRC32, MAP7, ZNF469, CTSB, KLHL6, CCN4, CCRL2, RASSF4, BTK, TREM1, RNF217, HLX, SLC25A23, C3, HLA-DPB1, SEMA7A, RAB42, GLI1, TACC1, SLC9A7, MYO16, C1QA, DLL1, MYOF, CHRDL1, RBPMS, CYP3A5, ST3GAL1, IL1RAP, ITPR2, CXCL5, CCL18, HS3ST1, CAMK1D, TYROBP, GLUL, ADAMTS2, ACOT9, TMEM150B, ADAMTS7, ACKR3, MAP3K1, IMPDH1, CACNG3, TTL, FPR3, NR4A2, RPL7A, HLA-DPA1, GPR34, SYNPO2, SLA, SYT5, ME1, ADAMTS1, COQ9, ARHGDIB, SRRM4, PRX, PDLIM1, CAMK1G, UPP1, LGALS9, GAS2, PIK3CG, PLXNA2, SLC4A8, EHD2, FNDC3B, CFI, UBL7, CCDC102B, CD74, VRK1, DNAJC12, CYTIP, TSTD1, IL1R2, TRPM2, KCNK3, INPP5D, HAVCR2, CLEC7A, CD86, IL15, BCL2A1, DACH1, TLR6, TNS3, TMEM273, ABCC3, GPNMB, MSR1, PIR, ALDH1B1, MARCO, MSX1, MGLL, ABHD3, IL32, SP140L, RHBDD2, FGD2, GRK5, GABRQ, SIGLEC1, IGBP1, SERPINB1, GAB3, SEMA4A, TYSND1, SLC37A2, OGFRL1, TNFAIP2, PARD6A, ST8SIA1, LCP2, ENPP1, SPRY4, CTSZ, HS3ST3B1, HCK, EPHA4, NETO2, IGF2BP3, LHX6, CSF2RA, SMCO4, ADAM19, ARHGAP27, SYCP2, SYTL2, EPB41L3, SIGLEC9, CD14, ANK1, CGN, PHLDA3
Column: Table_1.XLS-Sheet1-Unnamed_0
Caption: 814 differentially expressed genes (615 upregulated and 199 downregulated, P < 0.05; one-way ANOVA; **Supplementary Table 1**)  List of differentially expressed genes identified via RNAseq analyses in IGF2BP3-high vs IGF2BP3-low expressers primary localized EWS cases  Click here for additional data file

Paper: PMC7347992
